Gene lists read by software from the paper's tables and supplementary files (Rummagene). Names were converted to human gene symbols, whatever the organism studied; row order is not kept.

Genes (11): ALDOA, ENO1, GAPDH, GPD1L, GPI, LDHA, PGAM1, PGM2, PLD3, PLPP1, TPI1
Column: 42003_2022_3135_MOESM7_ESM.xlsx-Fig_1e-label; 42003_2022_3135_MOESM7_ESM.xlsx-Fig_5b_5d_5g-Barcode
Caption: (see Methods). Data underlying figures in the main text are presented in Supplementary Data **4**  Supplementary Data 4

Genes (6): ANGPTL2, ANGPTL4, AREG, EREG, HBEGF, VEGFA
Column: 42003_2022_3135_MOESM7_ESM.xlsx-Fig_7-ligand
Caption: (see Methods). Data underlying figures in the main text are presented in Supplementary Data **4**  Supplementary Data 4

Genes (7): CDH11, CDH5, FLT1, KDR, SDC1, SDC2, SDC4
Column: 42003_2022_3135_MOESM7_ESM.xlsx-Fig_7-receptor
Caption: (see Methods). Data underlying figures in the main text are presented in Supplementary Data **4**  Supplementary Data 4

Genes (31): ANGPTL4, ANXA1, BMP5, C3, CCL18, CCL2, CCL3, CXCL1, CXCL16, CXCL2, CXCL3, CXCL8, EDN1, GDF15, IFNG, IL6, LGALS9, MDK, MIF, NAMPT, OSM, POSTN, RETN, SCGB3A2, SEMA3A, SEMA3D, SPP1, TGFB1, TNF, VEGFA, VEGFB
Column: 42003_2022_3135_MOESM6_ESM.xlsx-Sheet1-Unnamed_2
Caption: modifications that allow cancer cells to migrate away from primary tissues by altering their microenvironment**3**  Supplementary Data 3

Genes (176): ACHE, ACSS1, ACSS2, ADH1A, ADH1B, ADH1C, ADH4, ADH5, ADH6, ADH7, ADPGK, ADPRM, AGPAT1, AGPAT2, AGPAT3, AGPAT4, AGPAT5, AGPS, AKR1A1, ALDH1A3, ALDH1B1, ALDH2, ALDH3A1, ALDH3A2, ALDH3B1, ALDH3B2, ALDH7A1, ALDH9A1, ALDOA, ALDOB, ALDOC, BPGM, CDIPT, CDS1, CDS2, CEPT1, CHAT, CHKA, CHKB, CHPT1, CRLS1, DGKA, DGKB, DGKD, DGKE, DGKG, DGKH, DGKI, DGKK, DGKQ, DGKZ, DLAT, DLD, ENO1, ENO2, ENO3, ENO4, ENPP2, ENPP6, ETNK1, ETNK2, ETNPPL, FBP1, FBP2, G6PC1, G6PC2, G6PC3, GAL3ST1, GALM, GAPDH, GAPDHS, GCK, GDPD1, GDPD3, GNPAT, GPAM, GPAT2, GPAT4, GPCPD1, GPD1, GPD1L, GPD2, GPI, HK1, HK2, HK3, HKDC1, JMJD7-PLA2G4B, LCAT, LCLAT1, LDHA, LDHAL6A, LDHAL6B, LDHB, LDHC, LPCAT1, LPCAT2, LPCAT3, LPCAT4, LPGAT1, LPIN1, LPIN2, LPIN3, LYPLA1, LYPLA2, MBOAT1, MBOAT2, MBOAT7, MINPP1, PAFAH1B1, PAFAH1B2, PAFAH1B3, PAFAH2, PCK1, PCK2, PCYT1A, PCYT1B, PCYT2, PDHA1, PDHA2, PDHB, PEMT, PFKL, PFKM, PFKP, PGAM1, PGAM2, PGAM4, PGK1, PGK2, PGM1, PGM2, PGS1, PHOSPHO1, PISD, PKLR, PKM, PLA2G10, PLA2G12A, PLA2G12B, PLA2G15, PLA2G1B, PLA2G2A, PLA2G2C, PLA2G2D, PLA2G2E, PLA2G2F, PLA2G3, PLA2G4A, PLA2G4B, PLA2G4C, PLA2G4D, PLA2G4E, PLA2G4F, PLA2G5, PLA2G6, PLA2G7, PLAAT3, PLB1, PLD1, PLD2, PLD3, PLD4, PLPP1, PLPP2, PLPP3, PLPP4, PLPP5, PNPLA6, PNPLA7, PTDSS1, PTDSS2, SELENOI, TMEM86B, TPI1, UGT8
Column: 42003_2022_3135_MOESM5_ESM.xlsx-Sheet1-Unnamed_1
Caption: of tumor cells and has been recently regarded as a key contributor in tumor progression**2**  Supplementary Data 2

Genes (19): ANGPTL4, ANXA1, AREG, C3, CCL18, CXCL2, CXCL3, CXCL8, EREG, GDF15, HBEGF, LGALS9, MDK, MIF, NAMPT, OSM, SCGB3A2, SPP1, VEGFA
Column: 42003_2022_3135_MOESM4_ESM.xlsx-Sheet1-Unnamed_2
Caption: Collectively, we identified **1**  Supplementary Data 1

Genes (15): ACKR1, CD44, CDH11, CDH5, FLT1, FPR1, INSR, KDR, LRP1, MARCO, PTPRC, SDC1, SDC2, SDC4, TGFBR2
Column: 42003_2022_3135_MOESM4_ESM.xlsx-Sheet1-Unnamed_3
Caption: Collectively, we identified **1**  Supplementary Data 1

Paper: PMC8931047
